Paper: PMC11511463
Source: Rummagene, which extracts columns of genes from supplementary tables. Genes are given as human symbols even where the study used another organism, and not in the table's order.

Column: toxins-16-00436.nxml-Table_2-Genes
Genes (19): ASPM, CCNB1, CCNB2, CCNB3, CDCA8, DLGAP5, GPNMB, IL33R, MMP3, PBK, PPP1R3C, SCD, SLC16A3, SLC2A5, SNTB1, TFRC, TOP2A, UBE2C, UPP1
